Paper: PMC11196642
Gene lists read by software from the paper's tables and supplementary files (Rummagene). Names were converted to human gene symbols, whatever the organism studied; row order is not kept.

Column: 41419_2024_6838_MOESM4_ESM.xlsx-Supplementary_Table_2-Supplementary_Table_2_Differentially_expressed_genes_in_RNA-seq_between_OHT_and_DMSO_treated_MCF7_cells
Genes (600): ARHGEF37 APOBR CACFD1 GRIK3 FABP6 BLK PADI2 PDZK1 FOXD4L5 PDE3B DLK1 ARMC3 TLE2 CTRB1 BAG2 KCTD12 TMEM150C CD274 MYO1B TRAM2 ADRA2C NIPAL1 SLC24A3 MMEL1 ADRA2A FHL1 PADI3 EMP1 PDE10A AKAP6 KIFC3 MYBL1 NEIL2 HMCN1 DNM1 PISD ABCA4 FAM43A IL24 NPTX1 KRT80 NFIX STOX1 HCAR3 SOCS1 UBASH3B CAV2 SYNPO2L PRRT1B PARP10 PCK2 INHBE TP53INP2 SDC2 SDC1 ZNF98 ABCA12 EPS8L1 CCDC83 ACTL8 SPINK8 IQGAP2 PLEKHS1 INHBB PMEL TNXB CTSC METRNL IL19 SLC43A1 SLC4A11 CRISP3 CAMK2N1 LIN7A RNF152 FAM3B PKDCC LTC4S SYNGR1 SYNPO2 FOXC1 PLEKHF1 NOC3L C14orf132 VTCN1 BMP5 SMOX ACOT2 PHGDH PDSS1 ALDH3B2 PSAT1 PLEKHD1 OBSL1 SH3TC2 MUC1 RNF225 FAM216A SLIT1 TNS3 CORO2A CYP2S1 PNPLA7 IER3 IL20 VWA1 DNAH14 IQCN TNFRSF19 CCDC69 LDLRAD4 DMC1 AREG GRIN3B S1PR3 TMEM132A RASGRP1 ADAMTS15 MUC16 CXADR SAMD11 ADAP1 SLC16A9 NOS1AP PLEC CDYL2 RPS6KA3 EPB41L4A TUBA1A BCAS1 ETS2 TNS2 IARS1 HAP1 LRRC49 AFF3 CRAT LAMP3 SCN1B MTHFD1L MYEOV EFR3B RDH12 GCNT4 TTYH1 SACK1A RADIL GSTM3 SOD3 HTR7 DHRS2 KIF21B KCNK5 OLFML3 HERC6 SOWAHC SUSD2 FGD5 FOXP4 BCL9L MPPED1 KLHDC7A MYO15B HS6ST3 PDZRN3 SLC16A5 SYNJ2 SHISA2 GATA2 SPEG ACKR3 NME1 CLDN4 SUSD3 SBSN SLC40A1 ARHGAP15 LMOD1 GSG1L CHRD EFHD1 KCNJ13 ATP2A3 DEPTOR RGS22 CASZ1 GPR68 COL27A1 DSCC1 TM4SF4 ABCC3 GAL AP1S2 PTPRN2 ADORA1 CREB3L1 JAK2 PCDH19 CCR1 PLGRKT NANOS1 GHR NPR3 IRX3 LAG3 RAB26 SMIM1 IYD JCAD GREB1 GNE CEACAM6 NCOA7 PCOLCE2 PTGER2 CA9 ZNF467 FOXO4 COL21A1 SLCO5A1 ACOX2 TGFB3 KRT83 LMNTD2 PRSS27 CLMP CASKIN1 MEGF6 TNS1 TMC1 RAB36 ARHGEF38 CCDC177 KCNJ6 CACNG4 CLEC7A PRRT4 TM4SF1 TFF3 CCDC110 GRIN1 GPR19 SLC26A2 TIAM1 FAM107B ABCC12 P2RY2 SARDH FYN ARG2 ATRNL1 ATP4A SPACA6 TMEM63C COL28A1 TRIP13 SLC5A8 CXCR4 THBS1 SLC12A2 SYTL4 C1orf226 PGM5 CYP1B1 TACC1 TENM4 EGR3 GATA4 UGT2B17 BATF IGSF3 CYP2D6 KIF26A FLRT3 WDR12 PHOSPHO1 RAI14 FAM20C CLU INHBC ANO1 PSCA RANBP3L DENND5B SYT7 KCNN4 POLR3G SYTL2 BMF NLN IL17REL SCIN HSPB8 BAHCC1 MAN1A1 BRDT DYRK3 RAB30 HEG1 NEURL1 HMGCLL1 PITPNM2 PCP4 ENC1 PUS7 BCAM HRK MOCS2 INPP5J RASD1 KRT7 HSD17B14 HMGCS2 MYORG PPFIBP2 ACSS1 TUBB2B BAIAP3 F7 CLDN9 TOM1L2 PRAM1 RPL22L1 UBE2T THPO ABCD1 ADORA2B MPPED2 ACSL4 RABEP2 RIIAD1 SCN4A GALNT10 ST6GALNAC2 BRINP2 ATP8B2 LIPH PFKFB1 UBE3D SHROOM3 HYCC1 MAN1C1 RBBP8NL SFXN2 SGK1 ITPRIPL2 FHL2 SEMA6A SGK3 SMPD3 CELF3 MISP3 EFEMP1 PTGR1 CDCA7 PRIMA1 ALPK3 ELF3 FAS IL1R1 TMEM184A NRIP1 LEF1 AQP3 ACSM3 BICDL2 EFCAB10 KCNK9 RNF224 MME CEMIP TPRG1 SP4 MICAL2 ALDH4A1 TAS1R3 SELENOM CXCL12 RBM24 COPS9 RUNX1 TSEN15 BCL6 SOX3 IRX5 PXDN IFFO2 PBX1 BCAR3 CREB3L4 COLEC12 RHOBTB1 SLCO2A1 SEMA3F PGR HID1 CLMN PPM1E OIP5 RORC CLIC3 PSD4 SRRM4 FSTL4 TSPAN5 ADD3 ATP8A2 SLC1A4 CDHR3 CAPS ST3GAL1 SLC34A3 GPAT3 DRD2 LYPD3 MSLN TNIK GNAZ SLC22A23 CERS4 MAP1B NPNT PMP22 ZNF488 CYP27A1 ABCC5 GSN HERC5 NHSL2 ZG16B SLC27A2 SLC47A1 CMSS1 LBR BAMBI GRM4 C12orf60 PDE6A CLGN RDH16 HPX NHERF2 PXMP4 PAQR5 GAL3ST2 NCALD P2RX2 ITGA2 RERG PDLIM3 HS6ST2 CARNS1 TLE3 ACOT6 SOCS3 NFKBIA DDR1 KIF12 CDH10 SIAH2 ALOX12B TIMP3 CSPG4 KAT2B TBX4 PRSS23 ODC1 MSX2 PAK1 ABCC11 ATP8A1 CCDC88A SIRPA FOXO6 KCNK12 INHA CYP4B1 HSPB1 ERBB2 SLC7A11 EVI5L TMPRSS3 SERPINB5 TFF1 IL17RC IGFALS CAP2 TM4SF18 ADCY4 IRF2BPL HPGD TRIM54 UPK3B KIAA0513 ID1 UNC13D SASH1 SLITRK4 ANO9 IGSF1 EPHX4 ULBP1 SLC16A1 IGFBP5 NPPC PROB1 AXIN2 AGPAT2 HCAR1 SDK2 ID3 PRAG1 KRT81 SPDEF FBP1 NR5A2 CAPN14 DMGDH RAP1GAP BCL3 ATP1B1 CD83 F2R OLFM1 FAM110B SELENBP1 MMP16 B3GALT4 UNC5B PRRT3 KRT86 CALML5 RELL1 LYPD2 DIRAS2 ARHGAP8 PACSIN1 PRR15 TSC22D3 FCMR FGR EBF4 KCTD6 SLC5A4 ST3GAL5 RBPMS ERBB4 UGT2B15 AFAP1L2 CFAP184 CYP4F11 RNF144B DEGS1 PHEX PKIB FABP5 C1QTNF6 NR2E3 PDGFB AGFG2 GINS4 ASTL H4C5 CCNP HCAR2 PINK1 HIC1 SPATS2L PRSS22 CACNA2D4 CENPH PAQR6 ELOVL2 RIN2 ST3GAL4 TACR3 PALM3 MMP25 YPEL3 DRAM1 PCP2 PPM1K NAV2 CAV1 MAPK8IP3 PLA2R1 FSIP1 DDIAS ESYT3 RAPGEF3 SULF1 PLA2G3 SLC6A12 MGP NATD1 CALB2 CTRB2 CYP24A1 PRR5-ARHGAP8 ARRB1

Column: 41419_2024_6838_MOESM5_ESM.xlsx-Supplementary_Table_3-Supplementary_Table_3_Differentially_expressed_genes_in_RNA-seq_between_MCF7_SMAD4-KO_and_parental_groups
Genes (704): SYT8 SELENOO MAZ FYB2 PAPSS2 PEG10 SLC22A17 DKK1 SACK1A CALY NEURL1 PRRT2 KLF12 MPST GCK MKLN1 TAFA5 EEPD1 FZD8 CCNP CENPS DACH1 CFAP119 C12orf60 SATB2 AGTR1 EMID1 VEPH1 ZNF117 KCNK3 RAB19 SEMA3B FOXD1 TRIB2 EVL ASCL1 ZNF865 ITGA2B AQP3 GLI1 DAPK2 AKAP7 SGCE PDGFC GLRB SLC2A14 PKDCC PABPC4L ENTPD8 SLC4A10 CYP27B1 FSD1 PDXP NPTXR ANG GAREM1 TMEM270 SPOCD1 CRISP3 SCAND1 TENM1 PLEKHA4 BCL2 ZC3HAV1 C12orf57 GRPR FNDC4 ARRDC3 CARMIL2 MMP13 CHKB PDZD2 PCDH18 TRIM55 OPRD1 SEMA6B DACT3 CCDC102A NICOL1 JAG2 SNTN SYPL1 PTGER4 PELI1 OAF GEM B4GALNT3 COL4A5 PDE10A AKAP12 GLTPD2 FAM107B ADRA2C DMRT2 RHOBTB3 SASH1 KCTD17 H2AC18 CGB7 CEP41 PMP22 SLIT1 EFHD1 RADX LMTK3 EPHA4 ANKRD22 LTBP4 TMEM209 CPQ BEND7 MGAT5B LRFN4 COL4A3 C19orf81 EPHA8 PHLDB2 TTLL7 ARL4A SERPINE1 MFAP2 SOX8 C5AR1 FRAS1 BTNL9 ITPKA RFX2 KDELR3 MYEOV NCAM2 AMPH TMEM125 RIN2 EPHX4 LAG3 FSCN1 DVL1 CA8 KRT83 ZNF107 PGM5 RNF152 RAI2 C19orf38 PLXNA4 INAFM1 STEAP4 DENND6B GPR139 FAT4 VEGFB ZNF680 CHRM1 MAF SCUBE2 ADRA2A PSMA6 NME3 FRMD3 ADAT3 DENND11 GJA3 MZT2B SMARCD3 ZNF138 REEP2 MAP3K8 CD109 GRIK3 TCAF1 MPP2 CAMK2B ADAM19 ZNF703 SOX9 GDPD5 TGM2 SH3PXD2A SORBS3 CTNND2 RNF144B SLC39A6 CALB2 FNDC10 H2AJ SEC61G CPA3 SPMAP2 PDE3B SULF1 LDLRAD4 SNTB1 TNPO3 TMPRSS3 TAS2R5 ZNF385B TMCC2 GSG1L INPP5J GSC MAN1A1 TMT1B ANXA3 PRR7 MXRA8 KCNJ6 ATP10D SHISA8 IFITM1 TRPC1 CPE SPSB4 LRATD1 SCNN1D NOS3 GPR63 ZC3H12C JPH2 TMSB15A DNASE1L2 AXIN2 PALM PLCD3 PLK2 HMGCLL1 MCF2L SELENOM AARD SYNPO ENDOG SLC1A1 ZNF98 PITX2 CRMP1 NCR3LG1 TBX6 COL5A1 PDZK1 APOBEC3B ODAD3 EFNB3 MAFA DOCK3 A4GALT PLSCR4 NRTN RTN1 TMEM255B TEX14 ANK1 TRABD HNF4G TDO2 IGSF1 AGR2 LMTK1 ATP6V0A4 NKX3-2 HES6 PLIN5 MRPL12 KLHL4 VASH1 CBX7 GJA1 LRRN2 PDE7B PROSER2 TLE6 SETBP1 KIAA0930 PUS7 STC1 ARMH4 KIAA1549 RYR1 HERC5 MC5R PRR5 RUNX1 XYLT1 TSPEAR CAV2 GUCY1B1 SHC3 PAH TLCD2 SP5 TUBB2B APLP1 ZFPM1 CLIP2 AMH CTSC CDK14 HEG1 COL21A1 TINCR KCNH3 SMAD4 MXD3 MLXIPL KIF5C FAM222A OIP5 FXYD6 CNOT4 SH3BP1 NUP205 DZIP1L GRIN3B TIMP3 LONRF2 HPDL TEX15 AURKAIP1 TSHZ3 BFSP2 GPR162 SCO2 EPB41L2 HTR7 EMX1 CCDC184 PELI2 SIGIRR ST6GALNAC5 WLS TNFRSF18 MT2A PAK3 SNX7 MT-ND4L FOXO6 SDK2 CCDC107 GNAO1 HAP1 SESN3 MCTP1 RINT1 RIN3 EFCAB10 TMEM140 KCNQ5 VWF LAMP3 CCDC88B RGS22 FAM135A SERPINA1 CCDC3 C12orf75 TNIK SDC2 FOXI3 ITGA1 IGSF11 COL1A1 DMBX1 KIF21B ADGRA2 EMP3 GPSM1 MAN1C1 LZTS3 C1GALT1 ACAP3 NECAB1 CFAP184 MET DHDH CALU CCNA1 DAB2 TBC1D10A ABCC8 TNFRSF11B PCDH10 ZNF281 GJB3 ADGRD1 HLX MRC2 TMTC1 ELOVL2 GGT5 FAM43A CDC42EP5 MARCKS KCNJ4 GSTM3 TMPRSS4 MGP NTRK2 NR3C2 LHX2 NOTUM KDM7A SYNE1 EXOC4 FHL1 C2CD4C PRKAA2 RIPOR3 ZNF688 SFXN5 DPF1 RAB9B S100P CA11 C6orf141 SMIM45 IL24 RPS19BP1 AKR1B1 PARP8 PPP2R5B COL4A6 PARM1 LRP12 PIM3 PCDH19 THRB ENTREP1 C20orf204 ARHGEF3 TRIM36 MTPN EHBP1L1 CRELD2 UNC5C FAM89B ATP8B2 ATP1B1 ZNF727 PCDHB7 CSTA FOXF1 NPTX1 VKORC1 ST8SIA4 ANO1 PCDH7 COL27A1 ELMOD1 PGCKA1 RAMP1 CCDC74B NRG2 PRKG1 LRRC10B CAMK2N2 KISS1R VWA5B2 GPR37L1 CACNA2D1 WASL LIN7A PARD6A ZNF771 LAMA2 NTN5 CPXM1 SLC22A31 MRPL23 SLC7A11 OASL METTL2B KIF12 SPTBN4 PSD ZNF488 SIPA1 FZD7 FBXO2 H1-10 SNORC GPRIN3 ZMYND15 HCFC1R1 SLC6A14 KCNMB4 TNNI2 ERV3-1 SGK1 KLHDC10 ZNF800 BRSK2 PLA2G6 HES4 TLE2 MAPRE2 BARX2 CA9 ADAM23 COLEC12 CASP2 PTGER3 IL17REL SLC29A4 FAM178B DNALI1 CYBA IGFBP2 PNPLA3 PRSS12 DHRS2 DOCK10 GPM6A LGALS1 TAS1R3 MTURN MEST CLSTN2 CPNE4 BMERB1 PLA2G3 SPOCK3 KIF5A KMT5C COG5 TSPAN2 SLCO4C1 PRDM12 BCAS1 SPART SERPINE2 PRDM5 SPRED1 PTP4A1 VIM MFAP3L SLC6A12 AMIGO2 SLC35B4 DIRAS2 COL6A1 AHCYL2 ARNT2 PCP4 MAP2 SEPTIN1 ENO3 PRAM1 ING3 RPS23 PPP4R4 C1R OSR2 DOK7 IRS4 AGTR2 TAF10 SEMA6A MSMB PHLDA1 MCOLN3 CASKIN1 RASAL3 SGCG NPW IL22RA1 NRGN SEPTIN3 AEBP1 ID3 SCD5 RPS28 SMOC2 BASP1 PLEKHB1 CPS1 NR2F1 DOCK11 DDIT4L CACNA1I MMP16 DIAPH2 PRRG1 PUSL1 DLK2 GRID1 TMEM158 TAS2R4 NHLRC4 LMO1 ZBTB7C SHISA2 VWA1 DIPK1B CLPSL2 CCDC83 PYROXD2 RIMS1 VWA5A DLC1 CBARP BEX5 CRYBG3 ABCC11 PGLYRP2 NRP1 TES WNT7B FOXA3 TFF3 ADGRL2 ELOVL4 RTN4RL2 UBE2H CX3CL1 MEIS3 ITGB6 COL14A1 LMF2 CCDC74A NRXN2 WNT3A MAOB MYO16 ROR2 VXN MSRB3 CXCR4 ARMH1 UBN2 NELL2 KCNK2 CCDC177 MICAL2 LTC4S SLCO3A1 PKP1 TUBA1A EBF4 HAPLN3 HPGD ADAMTS15 GCC1 ADGRV1 RDH5 C1QL1 ID2 NOVA2 COL6A3 SOD3 CHSY3 SHANK3 CYP26B1 CADM1 SLC16A9 PROS1 PCDH9 UBTD1 ZNF608 GRIP2 COPG2 PTGES HES7 HRK PLCXD2 KIF7 IGF2BP2 RASSF8 TSPAN5 SLC37A3 CHST7 ZNF273 LRRC4B ANO4 CYP2D6 APCDD1 COX6A1 PLCXD3 SLC5A8 WFDC2 ISG20 ARSA TST RIMS2 CRISPLD1 DSC1 APOBEC3F DLG4 ID1 POU2AF3 CDC42EP3 A2ML1 RFLNA IGF2 IRS2 BMPR1B TMEM256 SLC25A27 ADGRB2 CTSO LRTM2 MME NBL1 NAMPT SLC2A3 CNN2 SLC4A3
